Paper: PMC2822341
Gene lists read by software from the paper's tables and supplementary files (Rummagene). Names were converted to human gene symbols, whatever the organism studied; row order is not kept.

Column: v1.xml-Table_2-Gene_symbol
Genes (24): GTF2I, RASSF8, SF3B1, UGT2B7, WDR90, ZMAT1, ZMYND11, ZNF189, ZNF208, ZNF429, ZNF43, ZNF431, ZNF479, ZNF528, ZNF595, ZNF66, ZNF665, ZNF676, ZNF678, ZNF680, ZNF813, ZNF85, ZNF91, ZNF99
